Source: Rummagene, which extracts columns of genes from supplementary tables. Genes are given as human symbols even where the study used another organism, and not in the table's order.

Genes (586): ATP13A5 COL6A2 TP53RK CD36 SYBU VSIG1 DCUN1D2 RNASEL IPPK SDCBP2 LSR SLC29A4 POU2AF3 SLC35B1 ARHGAP8 SLC26A11 SRXN1 NAA50 IL7R CRYM PROKR2 MYD88 ADAMTSL3 ETHE1 TPRA1 PLCH2 EFHD2 ALPL CDC42EP5 RELL2 NCF1 TFF3 FCGBP COX18 APOBEC3C ST3GAL4 SMOC2 KRT78 MROH6 MARCHF5 CDH26 GCNT3 KLK1 ALOX15B CAPN8 ANXA4 ZBED2 MAF1 ATP12A SLCO4A1 TRABD2A STARD10 ECI1 PAPOLG CRB3 SH2D1B SACK1D TIMP1 BACC1 SAMD8 PLA2G3 SIN3B DHTKD1 FGF13 GSDMC DOK4 KCNJ16 PYGB ANKRD9 SPRR1A PPP1R12A TMPRSS4 CST1 TMEM54 NPDC1 NLRP10 ATOH8 PRKAB2 TMPRSS2 SMAGP CACNB1 KAZALD1 GDPGP1 ADAM10 SLC35D2 CBLC COX4I1 BMP8A DGKA ATP13A4 NUDT22 TALDO1 PHETA2 VWA1 HNRNPF ARRDC4 TMC1 ETV7 HMGCS2 PDIA5 SLC5A5 SPRR3 PRSS27 PIK3CG STXBP5 ST6GAL1 YIF1A B3GNT6 IFIH1 PDE8B FMOD DDX60 PDRG1 PARP12 CD68 LAYN ARL4D FA2H ALDOC SBSN BIN2 FUT6 BMAL2 CHFR SPDEF SERTAD1 PGAP6 NFKBIB SH3BP1 TMEM41A CPE NSMF PNCK PRB2 KLF8 KRT23 KCNE3 HOMER2 ENTPD6 ICAM2 LEPROTL1 VSIG2 GRK2 ZNF467 SLC49A4 GPR108 AHCYL2 S100P PRB1 LGMN MCF2L FCHO2 CPA4 DDIT4 PLEKHB2 HFE NDEL1 IL2RG ISG20 SLC6A14 RPTN RIMS3 ZMAT4 IL1RN VSIG10L GSTK1 TLR4 TNFSF13 KCNK6 KCNN3 IL36R FOXA3 NOS2 IL18R1 SSR1 GOLGA7B CYP27B1 KLK7 AIDA PLCB4 LY6G6C GZMB TRPV6 NAGPA MIEN1 HPSE ARHGAP40 KCTD14 C9orf152 KLF9 TACSTD2 RASSF6 CYP26A1 MED8 MTMR14 FAM3D LDLRAD2 EEF1A2 SLC7A11 SECTM1 TRNP1 POSTN TPD52 STRN MESD MKNK2 PRR11 SHC2 OGDHL SYT16 S100A8 PLA2R1 MAOA IFI27 CST3 SLC5A3 TSPAN15 CEP72 SLC24A3 TTPA GJB6 LIPH SMAP1 C1orf210 BIK USP54 HAS2 LAMA3 PPFIBP2 A2ML1 RNF39 GPR153 SLC9B2 GSN SDC4 IL36A TEP1 WDR83OS MMP28 DUOXA2 PARP14 SPNS2 MARVELD3 EDNRA NDRG3 SLC25A28 AMD1 TRIM15 PLSCR1 HSBP1L1 UROS ACSF2 CD55 AVPI1 DMKN CHMP1B PANX2 SDR16C5 RAP1GAP GFPT1 VWF CEACAM5 RAB43 GNPNAT1 ACER3 CYP2C18 CISH RIPK3 RAC3 CBR1 DNAJC13 RTN4R KLHDC8B RGS13 KDELR2 LYPD6B ZNF16 HK2 SLC39A1 DUOX2 ITPRID2 BCAT1 SLC10A6 POLD4 TREML2 LRRC8D CRNN APOBEC3A DISP1 CA2 CD7 DCK KRT80 TNFRSF13C GM2A ABHD4 TTC9 CA6 PTPRH SLC26A9 PACSIN3 NABP1 CREG2 DOK1 ANTKMT PGLYRP3 EMC7 C17orf58 ARF5 OAF PADI1 DQX1 PDE9A RDH10 CLOCK GNA15 RAET1G IL19 NCMAP PLEKHG6 ADCY4 TSPAN3 CD274 GBP2 MAB21L4 LGALS4 LYPD3 CCRL2 PIK3R5 FZD5 CTSC CEMIP PPP1R3C NET1 PIM3 ITM2B CD5 CANT1 SYNGR2 LPCAT4 DENND4A CSNK1A1 EPHA2 LOXL4 ATRNL1 LRRC31 NDFIP1 COXFA4L2 ZNF598 HAS3 RAB31 DCXR C3orf70 STAP2 TMEM219 ARRDC2 NCCRP1 POLR2J GAN CYP2C9 TMEM139 TMTC1 GNG13 CHDH GABRP PIK3C2G EPS8L1 PPTC7 EMP1 SLC6A12 FLNC RNF24 LRRC8A GADD45G PTPRN2 IL17REL ALOX15 PPT1 TMEM140 ISG15 PWWP2B PRRX2 PRSS3 ZBTB17 VLDLR PI3 MMP19 CLDN4 NDRG2 SIDT1 RAB25 ST18 RAB15 EIF3H SRD5A1 GBA2 TPD52L2 STARD5 APOL1 ELOVL5 STAC IFI35 DGKQ DEAF1 CLDN7 MLX GCH1 KANK3 PTK6 PRH1 NAMPT C3orf62 NECTIN4 PRKCH SLC26A6 PRR4 MUC2 HS3ST1 KLF4 WNT3 CCL17 PIK3IP1 HERC6 PLAA DPP4 NFKB2 EYA3 GAPDH GALE ACVR2A DDB2 SPINK5 GPX2 GJB3 NADK GPT2 PRRG1 GALNT4 CAPN15 SERPINB11 SUSD2 IL20RB EPB41 EIF1AD C2 SLC7A4 SH3BGRL2 SLC60A1 EFNA3 FETUB LYZ METRNL SLC2A4RG SIAH2 ABHD17C LYPD2 SERPINB4 MYRF GNA13 GHDC PTPN22 NIBAN2 SLC9A2 CTNNBIP1 FAM177B TMCO4 CAPN14 KLK8 CNFN C6orf47 DECR2 RHOH ANO8 ITLN1 LY6D SLC6A8 ELAPOR1 RELB ZFYVE21 GRHL3 AMOT SLC15A3 RNF115 ARHGAP27 ERO1A ADAMTS17 CAMKK2 PYROXD2 S100A14 MAPRE2 MXD1 FAXC EIF4E3 SLC16A9 NAGS PROSER2 FAM193B SERPINB13 PGCKA1 NFKBIE ID3 TMEM102 HMOX1 ZNF79 SPRR1B CLCA1 IL15RA MSLN RUSC1 NFE2 S100A12 OAS3 CA9 NCF2 SPECC1 SQOR CYTIP MARK4 BMX ATP8B3 USP48 CEACAM1 OASL SERPINB12 CEBPD ADIPOR2 CACFD1 SLC39A8 ATAD3C SLC31A1 CCL22 ENPP1 CHAD TMPRSS11A NTRK1 TMEM167B FTL HTR3A SERPINB6 CYP2C19 HSD3B1 CMYA5 BCL2L15 GALNT12 MICALL2 MYO15A KRTCAP2 ANO1 KYAT1 RAB1B TMCC3 ECM1 KLHDC7A GRHL1 CBR3 TRPM4 KCNK5 RNASE7 IL22RA1 ADRA2A GATA6 MAL ACSL1 CALML5 OAS1 HYAL1 ID1 IBTK RNF149 GNE EFR3A PHKB RIGI SERPINB1 GLCE PSTPIP1 PRDM1 ESAM MLKL STN1 TRIM7 RASAL1 FBXW5 SLC25A23 SHROOM1 LYNX1
Column: 41467_2024_48034_MOESM3_ESM.xlsx-Sheet1-gene

Genes (64): PTGS1 FCER2 CREB3L3 CD209 TOX2 CCL1 CD1E MMP10 PRSS33 PLAAT5 CD1C IGLON5 HRH4 PTGDR2 ADGRG5 CLC SIAH2 RAB44 FFAR3 IL5 OLFM2 CPLX2 GATA1 PPP1R14A RAMP1 IL4 SIGLEC8 CD207 SNAI3 ENHO CNR2 GCSAML TMEM273 SVIP DACH1 CLEC4G VSTM1 CEBPE KCNH2 S1PR1 CLEC4F ASB2 GPR82 GIPR CD1B GATA2 NTRK1 FCER1A CCL17 PHEX AURKA ADORA3 LGALS12 SPNS3 SOCS2 FLVCR1 IL13 CD1A IL33R HDC CAMK1 GFI1B CACNG8 TSPAN18
Column: 41467_2024_48034_MOESM6_ESM.xlsx-Sheet1-CCL26

Genes (102): SPRR1B LYZ GBP2 CD274 SERPINB4 ANO8 SPRR3 HFE SLC39A1 ANO1 TIMP1 SERPINB13 SPDEF SERPINB11 HTR3A ALOX15 OASL CYP27B1 EMP1 SLC9B2 TMEM102 CST1 PRB1 OAS3 MUC2 SPINK5 POSTN NOS2 HAS3 CST3 SLC26A11 SLC35D2 IL36R GRHL3 PRB2 CLCA1 SPRR1A NFKB2 HS3ST1 PLCB4 LRRC8A CISH SLC5A5 NCF2 ST3GAL4 IFI27 CD36 IL1RN SLC26A6 GLCE HPSE PRH1 ISG15 HYAL1 ST6GAL1 SLC26A9 ATP13A5 GAPDH B3GNT6 ATP12A FCGBP GCH1 FOXA3 GRHL1 OAS1 PANX2 A2ML1 CDH26 RELB CALML5 GALNT12 ITLN1 FETUB SERPINB12 GALNT4 SLC9A2 SH2D1B GCNT3 RNASEL IFI35 MYD88 ADCY4 SERPINB6 KLK7 FMOD CAPN14 SERPINB1 LAMA3 GABRP DPP4 SLC24A3 SLC15A3 NCF1 PLSCR1 ATP13A4 SDC4 ADAM10 IL18R1 HAS2 TRPV6 ISG20 RPTN
Column: 41467_2024_48034_MOESM9_ESM.xlsx-Fig_1c-gene

Paper: PMC11082194
